Gene lists read by software from the paper's tables and supplementary files (Rummagene). Names were converted to human gene symbols, whatever the organism studied; row order is not kept.

Genes (5): CAPRIN2, CCAR2, GSPT1, MRPS18C, RPL3L
Column: 12935_2021_Article_2031.nxml--Gene_symbol
Caption: RBPs play an important role in the occurrence and development of CRC [**1**]  Five RBP signatures for constructing prognosis modelCAPRIN2RPL3LCCAR2GSPT1MRPS18C

Genes (1529): A1CF, AAR2, AARS1, AARS2, AARSD1, ABCE1, ABCF1, ABT1, ACIN1, ACO1, ADAD1, ADAD2, ADAR, ADARB1, ADARB2, ADAT1, ADAT2, ADAT3, AEN, AFF1, AFF2, AFF3, AFF4, AGFG1, AGO1, AGO2, AGO3, AGO4, AIMP1, AIMP2, AKAP1, AKAP17A, AKAP8, AKAP8L, ALKBH1, ALKBH5, ALKBH8, ALYREF, ANG, ANGEL1, ANGEL2, ANKHD1, ANKRD17, APEX1, API5, APOBEC1, APOBEC2, APOBEC3F, APOBEC3G, APOBEC3H, APOBEC4, APTX, AQR, ARHGEF28, ARL6IP4, ASCC1, ASH1L, ATXN1, ATXN1L, ATXN2, ATXN2L, AUH, AZGP1, BARD1, BAZ2A, BAZ2B, BCDIN3D, BCLAF1, BCLAF3, BICC1, BMS1, BOLL, BOP1, BRCA1, BRIX1, BUD13, BYSL, BZW1, BZW2, C11orf68, C1D, C1QBP, C2orf15, CACTIN, CALR, CALR3, CANX, CAPRIN1, CAPRIN2, CARHSP1, CARS1, CARS2, CASC3, CAVIN1, CCAR1, CCAR2, CCDC59, CCDC86, CCNT1, CCNT2, CD2BP2, CDC40, CDC5L, CDK5RAP1, CDK9, CEBPZ, CELF1, CELF2, CELF3, CELF4, CELF5, CELF6, CHERP, CHTOP, CIRBP, CLASRP, CLK1, CLK2, CLK3, CLK4, CLP1, CMSS1, CMTR1, CMTR2, CNBP, CNOT1, CNOT10, CNOT11, CNOT2, CNOT3, CNOT4, CNOT6, CNOT6L, CNOT7, CNOT8, CNOT9, CNP, CPEB1, CPEB2, CPEB3, CPEB4, CPSF1, CPSF2, CPSF3, CPSF4, CPSF4L, CPSF6, CPSF7, CRNKL1, CRYZ, CSDC2, CSDE1, CSTF1, CSTF2, CSTF2T, CSTF3, CTIF, CTU1, CTU2, CWC15, CWC22, CWC25, CWC27, CWF19L1, CWF19L2, DALRD3, DAP3, DARS1, DARS2, DAZ1, DAZ2, DAZ3, DAZ4, DAZAP1, DAZL, DBR1, DCAF13, DCP1A, DCP1B, DCP2, DCPS, DDX1, DDX10, DDX17, DDX18, DDX19A, DDX19B, DDX20, DDX21, DDX23, DDX24, DDX25, DDX27, DDX28, DDX31, DDX39A, DDX39B, DDX3X, DDX3Y, DDX4, DDX41, DDX42, DDX43, DDX46, DDX47, DDX49, DDX5, DDX50, DDX51, DDX52, DDX53, DDX54, DDX55, DDX56, DDX59, DDX6, DDX60, DDX60L, DEK, DENR, DGCR8, DHX15, DHX16, DHX29, DHX30, DHX32, DHX33, DHX34, DHX35, DHX36, DHX37, DHX38, DHX40, DHX57, DHX58, DHX8, DHX9, DICER1, DIMT1, DIS3, DIS3L, DIS3L2, DKC1, DNAAF2, DNAAF6, DNAJC17, DNAJC21, DND1, DNMT1, DNMT3B, DNTTIP2, DQX1, DRG1, DRG2, DROSHA, DUS1L, DUS2, DUS3L, DUS4L, DUSP11, DXO, DYNC1H1, DYNLL1, DZIP1, DZIP1L, DZIP3, EARS2, EBNA1BP2, EDC3, EDC4, EED, EEF1A1, EEF1A2, EEF1AKMT2, EEF1B2, EEF1D, EEF1E1, EEF1G, EEF2, EEF2K, EEFSEC, EFTUD2, EIF1, EIF1AD, EIF1AX, EIF1AY, EIF1B, EIF2A, EIF2AK1, EIF2AK2, EIF2AK3, EIF2AK4, EIF2B1, EIF2B2, EIF2B3, EIF2B4, EIF2B5, EIF2D, EIF2S1, EIF2S2, EIF2S3, EIF2S3B, EIF3A, EIF3B, EIF3C, EIF3CL, EIF3D, EIF3E, EIF3G, EIF3H, EIF3I, EIF3J, EIF3K, EIF3L, EIF3M, EIF4A1, EIF4A2, EIF4A3, EIF4B, EIF4E, EIF4E1B, EIF4E2, EIF4E3, EIF4ENIF1, EIF4G1, EIF4G2, EIF4G3, EIF4H, EIF5, EIF5A, EIF5A2, EIF5AL1, EIF5B, EIF6, ELAC1, ELAC2, ELAVL1, ELAVL2, ELAVL3, ELAVL4, EMG1, ENDOG, ENDOU, ENDOV, ENOX1, ENOX2, EPRS1, ERAL1, ERI1, ERI2, ERI3, ERN1, ERN2, ESF1, ESRP1, ESRP2, ESS2, ETF1, EWSR1, EXO1, EXOG, EXOSC1, EXOSC10, EXOSC2, EXOSC3, EXOSC4, EXOSC5, EXOSC6, EXOSC7, EXOSC8, EXOSC9, EZH2, FAM120A, FAM120B, FAM120C, FARS2, FARSA, FARSB, FASTK, FASTKD1, FASTKD2, FASTKD3, FASTKD4, FASTKD5, FAU, FBL, FBLL1, FBXO17, FCF1, FDXACB1, FIP1L1, FMR1, FRG1, FTO, FTSJ1, FTSJ3, FUBP1, FUBP3, FUS, FXR1, FXR2, FYTTD1, G3BP1, G3BP2, GAPDH, GAR1, GATB, GATC, GCFC2, GEMIN2, GEMIN4, GEMIN5, GEMIN6, GEMIN7, GEMIN8, GFM1, GFM2, GLE1, GNL1, GNL2, GNL3, GNL3L, GPATCH1, GPATCH4, GPATCH8, GPKOW, GRSF1, GRWD1, GSPT1, GSPT2, GTF2F1, GTF3A, GTPBP1, GTPBP10, GTPBP2, GTPBP3, GTPBP4, GUF1, HABP4, HARS1, HARS2, HBS1L, HDLBP, HEATR1, HELZ, HELZ2, HENMT1, HEXIM1, HEXIM2, HINT3, HNRNPA0, HNRNPA1, HNRNPA1L2, HNRNPA2B1, HNRNPA3, HNRNPAB, HNRNPC, HNRNPCL1, HNRNPD, HNRNPDL, HNRNPF, HNRNPH1, HNRNPH2, HNRNPH3, HNRNPK, HNRNPL, HNRNPLL, HNRNPM, HNRNPR, HNRNPU, HNRNPUL1, HNRNPUL2, HTATSF1, IARS1, IARS2, IFIH1, IFIT1, IFIT1B, IFIT2, IFIT3, IFIT5, IGF2BP1, IGF2BP2, IGF2BP3, IGHMBP2, ILF2, ILF3, IMP3, IMP4, INTS1, INTS10, INTS11, INTS12, INTS2, INTS3, INTS4, INTS5, INTS6, INTS6L, INTS7, INTS8, INTS9, IPO11, IPO13, IPO4, IPO5, IPO7, IPO8, IPO9, IREB2, ISG20, ISG20L2, ISY1, JAKMIP1, KARS1, KAT8, KGD4, KHDC1, KHDC1L, KHDRBS1, KHDRBS2, KHDRBS3, KHNYN, KHSRP, KIN, KPNB1, KRR1, L1TD1, LARP1, LARP1B, LARP4, LARP4B, LARP6, LARP7, LARS1, LARS2, LAS1L, LCMT2, LENG9, LIN28A, LIN28B, LONP1, LRPPRC, LRRC47, LRRFIP1, LRRFIP2, LSG1, LSM1, LSM10, LSM11, LSM12, LSM14A, LSM14B, LSM2, LSM3, LSM4, LSM5, LSM6, LSM7, LUC7L, LUC7L2, LUC7L3, LUZP4, MAEL, MAGOH, MAGOHB, MAK16, MARF1, MARS2, MATR3, MAZ, MBNL1, MBNL2, MBNL3, MCTS1, MECP2, MEPCE, METTL1, METTL14, METTL25B, METTL2A, METTL2B, METTL3, METTL5, MEX3A, MEX3B, MEX3C, MEX3D, MIF4GD, MKRN1, MKRN2, MKRN3, MOV10, MOV10L1, MPHOSPH10, MPHOSPH6, MRM1, MRM2, MRM3, MRPL1, MRPL10, MRPL11, MRPL12, MRPL13, MRPL14, MRPL15, MRPL16, MRPL17, MRPL18, MRPL19, MRPL2, MRPL20, MRPL21, MRPL22, MRPL23, MRPL24, MRPL27, MRPL28, MRPL3, MRPL30, MRPL32, MRPL33, MRPL34, MRPL35, MRPL36, MRPL37, MRPL38, MRPL39, MRPL4, MRPL40, MRPL41, MRPL42, MRPL43, MRPL44, MRPL45, MRPL46, MRPL47, MRPL48, MRPL49, MRPL50, MRPL51, MRPL52, MRPL53, MRPL54, MRPL55, MRPL57, MRPL58, MRPL9, MRPS10, MRPS11, MRPS12, MRPS14, MRPS15, MRPS16, MRPS17, MRPS18A, MRPS18B, MRPS18C, MRPS2, MRPS21, MRPS22, MRPS23, MRPS24, MRPS25, MRPS26, MRPS27, MRPS28, MRPS30, MRPS31, MRPS33, MRPS34, MRPS35, MRPS5, MRPS6, MRPS7, MRPS9, MRRF, MRTO4, MSI1, MSI2, MSL3, MTERF4, MTFMT, MTG1, MTHFSD, MTIF2, MTIF3, MTO1, MTPAP, MTREX, MTRF1, MTRF1L, MTRFR, MVP, MYEF2, N4BP1, NAA38, NAF1, NANOS1, NANOS2, NANOS3, NARS1, NARS2, NAT10, NCBP1, NCBP2, NCBP2L, NCBP3, NELFE, NFX1, NGDN, NHP2, NIFK, NIP7, NKRF, NMD3, NOA1, NOB1, NOC2L, NOC3L, NOC4L, NOCT, NOL10, NOL11, NOL12, NOL3, NOL6, NOL7, NOL8, NOL9, NOLC1, NOM1, NONO, NOP10, NOP14, NOP16, NOP2, NOP53, NOP56, NOP58, NOP9, NOVA1, NOVA2, NPM1, NPM2, NPM3, NR0B1, NSA2, NSRP1, NSUN2, NSUN3, NSUN4, NSUN5, NSUN6, NSUN7, NUCLEOLIN, NUDT16, NUDT16L1, NUDT21, NUFIP1, NUFIP2, NUP153, NUP42, NUTF2, NXF1, NXF2, NXF2B, NXF3, NXT1, NXT2, NYNRIN, OAS1, OAS2, OAS3, OASL, PA2G4, PABPC1, PABPC1L, PABPC1L2A, PABPC1L2B, PABPC3, PABPC4, PABPC4L, PABPC5, PABPN1, PABPN1L, PAIP1, PAIP2, PAIP2B, PAN2, PAN3, PAPOLA, PAPOLB, PAPOLG, PARK7, PARN, PARP1, PARP12, PARP4, PARS2, PATL1, PATL2, PCBP1, PCBP2, PCBP3, PCBP4, PCF11, PDCD11, PDCD4, PDCD7, PDE12, PEG10, PELO, PES1, PHAX, PHF5A, PHRF1, PIH1D1, PIH1D2, PIN4, PINX1, PIWIL1, PIWIL2, PIWIL3, PIWIL4, PLD6, PLRG1, PNLDC1, PNN, PNO1, PNPT1, PNRC2, POLDIP3, POLR1E, POLR1G, POLR2A, POLR2B, POLR2D, POLR2E, POLR2F, POLR2G, POLR2H, POLR2I, POLR2J, POLR2J2, POLR2J3, POLR2K, POLR2L, POLRMT, POP1, POP4, POP5, POP7, PPAN, PPARGC1A, PPARGC1B, PPIE, PPIH, PPIL3, PPIL4, PPP1R10, PPP1R8, PPRC1, PPWD1, PQBP1, PRDX1, PRIM1, PRKDC, PRKRA, PRORP, PRP4K, PRPF18, PRPF19, PRPF3, PRPF31, PRPF38A, PRPF38B, PRPF39, PRPF4, PRPF40A, PRPF40B, PRPF6, PRPF8, PRR3, PSIP1, PSMA1, PSMA6, PSPC1, PSTK, PTBP1, PTBP2, PTBP3, PTCD1, PTCD2, PTCD3, PTGES3, PTGES3L-AARSD1, PTRH1, PTRH2, PTRHD1, PUF60, PUM1, PUM2, PUM3, PURA, PURB, PURG, PUS1, PUS10, PUS3, PUS7, PUS7L, PUSL1, PWP2, PYM1, QKI, QRSL1, QTRT1, QTRT2, R3HCC1, R3HCC1L, R3HDM1, R3HDM2, RAE1, RALY, RALYL, RAMAC, RAN, RANBP17, RANBP2, RANBP6, RARS1, RARS2, RAVER1, RAVER2, RBBP6, RBFOX1, RBFOX2, RBFOX3, RBM10, RBM11, RBM12, RBM12B, RBM14, RBM15, RBM15B, RBM17, RBM18, RBM19, RBM20, RBM22, RBM23, RBM24, RBM25, RBM26, RBM27, RBM28, RBM3, RBM33, RBM34, RBM38, RBM39, RBM4, RBM41, RBM42, RBM43, RBM44, RBM45, RBM46, RBM47, RBM48, RBM4B, RBM5, RBM6, RBM7, RBM8A, RBMS1, RBMS2, RBMS3, RBMX, RBMX2, RBMXL1, RBMXL2, RBMXL3, RBMY1A1, RBMY1B, RBMY1D, RBMY1E, RBMY1F, RBMY1J, RBPMS, RBPMS2, RC3H1, RC3H2, RCL1, RDM1, REPIN1, REXO1, REXO2, REXO4, RIDA, RIGI, RIOK1, RIOK2, RIOK3, RNASE1, RNASE10, RNASE11, RNASE12, RNASE13, RNASE2, RNASE3, RNASE4, RNASE6, RNASE7, RNASE8, RNASE9, RNASEH1, RNASEH2A, RNASEH2B, RNASEH2C, RNASEK, RNASEL, RNASET2, RNF113A, RNF113B, RNF17, RNGTT, RNH1, RNMT, RNPC3, RNPS1, RO60, RP9, RPF1, RPF2, RPL10, RPL10A, RPL10L, RPL11, RPL12, RPL13, RPL13A, RPL14, RPL15, RPL17, RPL18, RPL18A, RPL19, RPL21, RPL22, RPL22L1, RPL23, RPL23A, RPL24, RPL26, RPL26L1, RPL27, RPL27A, RPL28, RPL29, RPL3, RPL30, RPL31, RPL32, RPL34, RPL35, RPL35A, RPL36, RPL36A, RPL36AL, RPL37, RPL37A, RPL38, RPL39, RPL39L, RPL3L, RPL4, RPL41, RPL5, RPL6, RPL7, RPL7A, RPL7L1, RPL8, RPL9, RPLP0, RPLP1, RPLP2, RPP14, RPP21, RPP25, RPP25L, RPP30, RPP38, RPP40, RPS10, RPS11, RPS12, RPS13, RPS14, RPS15, RPS15A, RPS16, RPS17, RPS18, RPS19, RPS19BP1, RPS2, RPS20, RPS21, RPS23, RPS24, RPS25, RPS26, RPS27, RPS27A, RPS27L, RPS28, RPS29, RPS3, RPS3A, RPS4X, RPS4Y1, RPS4Y2, RPS5, RPS6, RPS7, RPS8, RPS9, RPSA, RPUSD1, RPUSD2, RPUSD3, RPUSD4, RRBP1, RRP1, RRP12, RRP15, RRP1B, RRP36, RRP7A, RRP8, RRP9, RRS1, RSL1D1, RSL24D1, RSRC1, RTCA, RTCB, RTF1, RTL3, RUVBL1, RUVBL2, SAFB, SAFB2, SAMD4A, SAMD4B, SAMHD1, SAP18, SARNP, SARS2, SART1, SART3, SBDS, SCAF1, SCAF11, SCAF4, SCAF8, SECISBP2, SECISBP2L, SEPSECS, SERBP1, SETD1A, SETD1B, SETD7, SETX, SF1, SF3A1, SF3A2, SF3A3, SF3B1, SF3B2, SF3B3, SF3B4, SF3B5, SF3B6, SFPQ, SFSWAP, SHQ1, SIDT1, SIDT2, SKIC2, SKIC8, SLBP, SLC4A1AP, SLIRP, SLTM, SLU7, SMAD1, SMAD2, SMAD3, SMAD4, SMAD5, SMAD6, SMAD7, SMAD9, SMG1, SMG5, SMG6, SMG7, SMG8, SMG9, SMN1, SMN2, SMNDC1, SND1, SNIP1, SNRNP200, SNRNP25, SNRNP27, SNRNP35, SNRNP40, SNRNP48, SNRNP70, SNRPA, SNRPA1, SNRPB, SNRPB2, SNRPC, SNRPD1, SNRPD2, SNRPD3, SNRPE, SNRPF, SNRPG, SNRPN, SNU13, SNUPN, SNW1, SON, SPATS2, SPATS2L, SPEN, SPOUT1, SRA1, SRBD1, SREK1, SRFBP1, SRP14, SRP19, SRP54, SRP68, SRP72, SRP9, SRPK2, SRPRA, SRRM1, SRRM2, SRRM3, SRRM4, SRRT, SRSF1, SRSF10, SRSF11, SRSF12, SRSF2, SRSF3, SRSF4, SRSF5, SRSF6, SRSF7, SRSF8, SRSF9, SSB, SSU72, STAU1, STAU2, STN1, STRAP, STRBP, SUB1, SUGP1, SUGP2, SUPT4H1, SUPT5H, SUPT6H, SUPV3L1, SURF6, SUZ12, SWT1, SYF2, SYMPK, SYNCRIP, TAF15, TAF9, TARBP1, TARBP2, TARDBP, TARS1, TARS2, TARS3, TBL3, TCERG1, TCOF1, TDRD1, TDRD10, TDRD12, TDRD15, TDRD3, TDRD5, TDRD6, TDRD7, TDRD9, TDRKH, TEFM, TENT2, TENT4A, TENT4B, TENT5A, TEP1, TERT, TEX13A, TFAM, TFB1M, TFB2M, TFIP11, TGS1, THG1L, THOC1, THOC2, THOC3, THOC5, THOC6, THOC7, THRAP3, THUMPD1, THUMPD2, THUMPD3, TIA1, TIAL1, TIPARP, TLR3, TLR7, TLR8, TNPO1, TNPO2, TNPO3, TNRC6A, TNRC6B, TNRC6C, TOE1, TOP1, TOP3B, TPR, TRA2A, TRA2B, TRDMT1, TRIM21, TRIM25, TRIM56, TRIM71, TRIT1, TRMT1, TRMT10A, TRMT10B, TRMT10C, TRMT11, TRMT112, TRMT13, TRMT1L, TRMT2A, TRMT2B, TRMT44, TRMT5, TRMT6, TRMT61A, TRMT61B, TRMU, TRNAU1AP, TRNT1, TRPT1, TRUB1, TRUB2, TSEN15, TSEN2, TSEN34, TSEN54, TSFM, TSLIG3A, TSLIG3B, TSLIG3C, TSN, TSNAX, TSR1, TSR2, TSR3, TST, TTF2, TUFM, TUT1, TUT4, TUT7, TXNL4A, TXNL4B, TYW1, TYW2, TYW3, TYW5, U2AF1, U2AF1L4, U2AF2, U2SURP, UBA1, UBA52, UBAP2, UBAP2L, UBTF, UHMK1, UNK, UNKL, UPF1, UPF2, UPF3A, UPF3B, URB1, URB2, URM1, USB1, USP10, USP39, UTP11, UTP14A, UTP14C, UTP15, UTP18, UTP20, UTP23, UTP3, UTP6, VARS1, VARS2, WARS1, WARS2, WBP4, WDR12, WDR3, WDR36, WDR4, WDR43, WDR46, WDR5, WDR83, WRAP53, XAB2, XPO1, XPO4, XPO5, XPO6, XPO7, XPOT, XRCC6, XRN1, XRN2, YARS1, YARS2, YBX1, YBX2, YBX3, YRDC, YTHDC1, YTHDC2, YTHDF1, YTHDF2, YTHDF3, ZC3H10, ZC3H11A, ZC3H12A, ZC3H12B, ZC3H12C, ZC3H12D, ZC3H13, ZC3H14, ZC3H15, ZC3H18, ZC3H3, ZC3H4, ZC3H6, ZC3H7A, ZC3H7B, ZC3H8, ZC3HAV1, ZC3HAV1L, ZC3HC1, ZCCHC13, ZCCHC14, ZCCHC17, ZCCHC2, ZCCHC24, ZCCHC3, ZCCHC7, ZCCHC8, ZCCHC9, ZCRB1, ZFC3H1, ZFP36, ZFP36L1, ZFP36L2, ZFR, ZFR2, ZGPAT, ZMAT2, ZMAT3, ZMAT5, ZNF106, ZNF239, ZNF326, ZNF346, ZNF385A, ZNF473, ZNF579, ZNF598, ZNF622, ZNF638, ZNF768, ZNFX1, ZNHIT6, ZRANB2, ZRSR2
Column: 12935_2021_2031_MOESM1_ESM.xls-RBP_table-gene_name
Caption: Based on the data reported by Gerstberger et al. in 20**1**  Additional file 1. The summary of RBPs and their details

Genes (1474): A1CF, AAR2, AARS1, AARS2, AARSD1, ABCE1, ABT1, ACIN1, ACO1, ADAD1, ADAD2, ADAR, ADARB1, ADARB2, ADAT1, ADAT2, ADAT3, AEN, AFF1, AFF3, AFF4, AGFG1, AGO1, AGO2, AGO3, AGO4, AIMP1, AIMP2, AK6, AKAP1, AKAP17A, AKAP8, AKAP8L, ALKBH1, ALKBH5, ALKBH8, ALYREF, ANG, ANGEL1, ANGEL2, ANKHD1, ANKRD17, APEX1, API5, APOBEC1, APOBEC2, APOBEC3F, APOBEC3G, APOBEC3H, APOBEC4, APTX, AQR, ARHGEF28, ARL6IP4, ASCC1, ASH1L, ATXN1, ATXN1L, ATXN2, ATXN2L, AUH, AZGP1, BARD1, BAZ2A, BAZ2B, BCDIN3D, BCLAF1, BCLAF3, BICC1, BMS1, BOLL, BOP1, BRCA1, BRIX1, BUD13, BYSL, BZW1, BZW2, C11orf68, C1D, C1QBP, CACTIN, CALR, CALR3, CANX, CAPRIN1, CAPRIN2, CARHSP1, CARS1, CARS2, CASC3, CAVIN1, CCAR1, CCAR2, CCDC59, CCDC86, CCNT1, CCNT2, CD2BP2, CDC40, CDC5L, CDK5RAP1, CDK9, CEBPZ, CELF1, CELF2, CELF3, CELF4, CELF5, CELF6, CHERP, CHTOP, CIRBP, CLASRP, CLK1, CLK2, CLK3, CLK4, CLP1, CMSS1, CMTR1, CMTR2, CNBP, CNOT1, CNOT10, CNOT11, CNOT2, CNOT3, CNOT4, CNOT6, CNOT6L, CNOT7, CNOT8, CNOT9, CNP, CPEB1, CPEB2, CPEB3, CPEB4, CPSF1, CPSF2, CPSF3, CPSF4, CPSF4L, CPSF6, CPSF7, CRNKL1, CRYZ, CSDC2, CSDE1, CSTF1, CSTF2, CSTF2T, CSTF3, CTIF, CTU1, CTU2, CWC22, CWC27, CWF19L1, CWF19L2, DALRD3, DAP3, DARS1, DARS2, DAZ1, DAZ2, DAZ3, DAZ4, DAZAP1, DAZL, DBR1, DCAF13, DCP1B, DCP2, DCPS, DDX1, DDX10, DDX17, DDX18, DDX19A, DDX20, DDX21, DDX23, DDX24, DDX25, DDX27, DDX28, DDX31, DDX39A, DDX3X, DDX3Y, DDX4, DDX41, DDX42, DDX43, DDX46, DDX47, DDX49, DDX50, DDX51, DDX53, DDX54, DDX55, DDX56, DDX59, DDX60, DDX60L, DEK, DENR, DGCR8, DHX15, DHX29, DHX30, DHX32, DHX33, DHX34, DHX35, DHX36, DHX37, DHX38, DHX40, DHX57, DHX8, DHX9, DICER1, DIMT1, DIS3, DIS3L, DIS3L2, DKC1, DNAAF2, DNAAF6, DNAJC17, DNAJC21, DND1, DNMT1, DNMT3B, DNTTIP2, DQX1, DRG1, DRG2, DROSHA, DUS1L, DUS2, DUS3L, DUS4L, DUSP11, DYNC1H1, DYNLL1, DZIP1, DZIP1L, DZIP3, EARS2, EBNA1BP2, EDC3, EDC4, EED, EEF1A1, EEF1A2, EEF1AKMT2, EEF1B2, EEF1D, EEF1E1, EEF1G, EEF2, EEF2K, EEFSEC, EFL1, EFTUD2, EIF1, EIF1AD, EIF1AX, EIF1AY, EIF1B, EIF2A, EIF2AK1, EIF2AK2, EIF2AK3, EIF2AK4, EIF2B1, EIF2B2, EIF2B3, EIF2B4, EIF2B5, EIF2D, EIF2S1, EIF2S2, EIF2S3, EIF2S3B, EIF3A, EIF3B, EIF3C, EIF3CL, EIF3D, EIF3E, EIF3G, EIF3H, EIF3I, EIF3J, EIF3K, EIF3L, EIF3M, EIF4A1, EIF4A2, EIF4A3, EIF4B, EIF4E, EIF4E1B, EIF4E2, EIF4E3, EIF4ENIF1, EIF4G1, EIF4G2, EIF4G3, EIF5, EIF5A, EIF5A2, EIF5AL1, EIF5B, EIF6, ELAC1, ELAC2, ELAVL1, ELAVL2, ELAVL3, ELAVL4, ENDOG, ENDOU, ENDOV, ENOX1, ENOX2, EPRS1, ERAL1, ERI1, ERI2, ERI3, ERN1, ERN2, ESF1, ESRP1, ESRP2, ESS2, ETF1, EWSR1, EXO1, EXOG, EXOSC1, EXOSC10, EXOSC2, EXOSC3, EXOSC4, EXOSC5, EXOSC6, EXOSC7, EXOSC8, EXOSC9, EZH2, FAM120A, FAM120B, FAM120C, FARS2, FARSA, FARSB, FASTK, FASTKD1, FASTKD2, FASTKD3, FASTKD4, FASTKD5, FAU, FBL, FBLL1, FCF1, FIP1L1, FMC1-LUC7L2, FMR1, FTO, FTSJ3, FUBP1, FUBP3, FUS, FXR1, FXR2, FYTTD1, G3BP1, G3BP2, GAPDH, GAR1, GARS1, GATB, GATC, GCFC2, GEMIN2, GEMIN4, GEMIN5, GEMIN6, GEMIN7, GEMIN8, GFM1, GFM2, GLE1, GNL2, GNL3, GNL3L, GPATCH1, GPATCH4, GPATCH8, GRSF1, GRWD1, GSPT1, GTF2F1, GTF3A, GTPBP1, GTPBP10, GTPBP2, GTPBP3, GTPBP4, GUF1, HABP4, HARS1, HARS2, HBS1L, HDLBP, HEATR1, HELZ, HELZ2, HENMT1, HEXIM1, HEXIM2, HINT3, HNRNPA0, HNRNPA1, HNRNPA1L2, HNRNPA2B1, HNRNPA3, HNRNPAB, HNRNPC, HNRNPCL1, HNRNPD, HNRNPDL, HNRNPF, HNRNPH1, HNRNPH2, HNRNPH3, HNRNPK, HNRNPL, HNRNPLL, HNRNPM, HNRNPR, HNRNPU, HNRNPUL1, HNRNPUL2, HTATSF1, IARS1, IARS2, IFIH1, IFIT1, IFIT1B, IFIT2, IFIT3, IFIT5, IGF2BP1, IGF2BP2, IGF2BP3, IGHMBP2, ILF2, ILF3, IMP3, IMP4, INTS1, INTS10, INTS11, INTS12, INTS2, INTS3, INTS4, INTS5, INTS6, INTS6L, INTS7, INTS8, INTS9, IPO11, IPO13, IPO4, IPO5, IPO7, IPO8, IPO9, IREB2, ISG20, ISG20L2, ISY1, JAKMIP1, KARS1, KAT8, KGD4, KHDC1, KHDRBS1, KHDRBS2, KHDRBS3, KHNYN, KHSRP, KIN, KPNB1, KRR1, L1TD1, LARP1, LARP1B, LARP4, LARP4B, LARP6, LARP7, LARS1, LARS2, LAS1L, LCMT2, LIN28A, LIN28B, LONP1, LRPPRC, LRRC47, LRRFIP1, LRRFIP2, LSG1, LSM1, LSM10, LSM11, LSM12, LSM14B, LSM3, LSM4, LSM5, LSM6, LSM7, LSM8, LUC7L, LUC7L3, MAEL, MAGOH, MAGOHB, MAK16, MARF1, MARS1, MARS2, MATR3, MAZ, MBNL1, MBNL2, MBNL3, MCTS1, MECP2, MEPCE, METTL1, METTL14, METTL25B, METTL2A, METTL2B, METTL3, METTL5, MEX3A, MEX3B, MEX3C, MEX3D, MIF4GD, MKRN1, MKRN2, MKRN3, MOV10, MOV10L1, MPHOSPH10, MPHOSPH6, MRM2, MRM3, MRPL1, MRPL10, MRPL11, MRPL12, MRPL13, MRPL14, MRPL15, MRPL16, MRPL17, MRPL18, MRPL19, MRPL2, MRPL20, MRPL21, MRPL22, MRPL23, MRPL24, MRPL27, MRPL28, MRPL3, MRPL30, MRPL32, MRPL33, MRPL34, MRPL35, MRPL36, MRPL37, MRPL38, MRPL39, MRPL4, MRPL40, MRPL41, MRPL42, MRPL43, MRPL44, MRPL46, MRPL47, MRPL48, MRPL49, MRPL50, MRPL51, MRPL52, MRPL53, MRPL54, MRPL55, MRPL57, MRPL58, MRPL9, MRPS10, MRPS11, MRPS12, MRPS14, MRPS15, MRPS16, MRPS17, MRPS18A, MRPS18C, MRPS2, MRPS22, MRPS23, MRPS24, MRPS25, MRPS26, MRPS27, MRPS28, MRPS30, MRPS31, MRPS33, MRPS34, MRPS35, MRPS5, MRPS6, MRPS7, MRPS9, MRRF, MRTO4, MSI1, MSI2, MSL3, MTERF4, MTFMT, MTHFSD, MTIF2, MTIF3, MTO1, MTPAP, MTREX, MTRF1, MTRF1L, MTRFR, MVP, MYEF2, N4BP1, NAA38, NAF1, NANOS1, NANOS2, NANOS3, NARS1, NARS2, NAT10, NCBP1, NCBP2, NCBP2L, NCBP3, NFX1, NGDN, NHP2, NIFK, NIP7, NKRF, NMD3, NOA1, NOB1, NOC2L, NOC3L, NOC4L, NOCT, NOL10, NOL11, NOL3, NOL6, NOL7, NOL8, NOL9, NOLC1, NOM1, NONO, NOP10, NOP14, NOP16, NOP2, NOP53, NOP56, NOP58, NOP9, NOVA1, NOVA2, NPM1, NPM2, NPM3, NR0B1, NSA2, NSRP1, NSUN2, NSUN3, NSUN4, NSUN5, NSUN6, NSUN7, NUCLEOLIN, NUDT16, NUDT16L1, NUDT21, NUFIP1, NUFIP2, NUP153, NUP42, NUTF2, NXF1, NXF2B, NXF3, NXT1, NXT2, NYNRIN, OAS1, OAS2, OAS3, OASL, PA2G4, PABPC1, PABPC1L, PABPC3, PABPC4, PABPC4L, PABPC5, PABPN1, PABPN1L, PAIP1, PAIP2, PAIP2B, PAN2, PAN3, PAPOLA, PAPOLB, PAPOLG, PARK7, PARN, PARP1, PARP12, PARP4, PARS2, PATL1, PATL2, PCBP1, PCBP2, PCBP3, PCBP4, PCF11, PDCD11, PDCD4, PDCD7, PDE12, PEG10, PELO, PES1, PHAX, PHF5A, PHRF1, PIH1D1, PIN4, PINX1, PIWIL1, PIWIL2, PIWIL3, PIWIL4, PLD6, PLRG1, PNLDC1, PNN, PNO1, PNPT1, PNRC2, POLDIP3, POLR1E, POLR1G, POLR2A, POLR2B, POLR2D, POLR2E, POLR2F, POLR2G, POLR2H, POLR2I, POLR2J, POLR2J2, POLR2K, POLR2L, POLRMT, POP1, POP4, POP5, POP7, PPAN, PPARGC1A, PPARGC1B, PPIE, PPIH, PPIL3, PPIL4, PPP1R8, PPRC1, PPWD1, PQBP1, PRDX1, PRIM1, PRKDC, PRKRA, PRORP, PRP4K, PRPF18, PRPF19, PRPF31, PRPF38A, PRPF38B, PRPF39, PRPF4, PRPF40A, PRPF40B, PRPF6, PRPF8, PSIP1, PSMA1, PSMA6, PSPC1, PSTK, PTBP1, PTBP2, PTBP3, PTCD1, PTCD2, PTCD3, PTGES3, PTGES3L-AARSD1, PTRH1, PTRH2, PTRHD1, PUF60, PUM1, PUM2, PUM3, PURA, PURB, PURG, PUS1, PUS10, PUS3, PUS7, PUS7L, PUSL1, PWP2, PYM1, QARS1, QKI, QRSL1, QTRT1, QTRT2, R3HCC1, R3HCC1L, R3HDM1, R3HDM2, RAE1, RALY, RALYL, RAMAC, RAN, RANBP17, RANBP2, RANBP6, RARS1, RARS2, RAVER1, RAVER2, RBBP6, RBFOX1, RBFOX2, RBM10, RBM11, RBM12, RBM12B, RBM14, RBM15, RBM17, RBM18, RBM19, RBM20, RBM22, RBM23, RBM24, RBM25, RBM26, RBM27, RBM28, RBM3, RBM33, RBM34, RBM38, RBM39, RBM4, RBM41, RBM42, RBM43, RBM44, RBM45, RBM46, RBM47, RBM48, RBM4B, RBM5, RBM6, RBM7, RBMS1, RBMS2, RBMS3, RBMX, RBMX2, RBMXL1, RBMXL2, RBMXL3, RBMY1A1, RBMY1B, RBMY1D, RBMY1E, RBMY1F, RBMY1J, RBPMS, RBPMS2, RC3H1, RC3H2, RCL1, REPIN1, REXO1, REXO2, REXO4, REXO5, RIDA, RIGI, RIOK1, RIOK2, RIOK3, RNASE1, RNASE10, RNASE11, RNASE12, RNASE13, RNASE2, RNASE3, RNASE4, RNASE6, RNASE7, RNASE8, RNASE9, RNASEH1, RNASEH2A, RNASEH2B, RNASEH2C, RNASEK, RNASEL, RNASET2, RNF113A, RNF113B, RNF17, RNGTT, RNH1, RNMT, RNPC3, RNPS1, RO60, RP9, RPF1, RPF2, RPL10, RPL10A, RPL10L, RPL11, RPL12, RPL13, RPL13A, RPL14, RPL15, RPL17, RPL18, RPL18A, RPL19, RPL21, RPL22, RPL22L1, RPL23, RPL23A, RPL24, RPL26, RPL26L1, RPL27, RPL27A, RPL28, RPL29, RPL3, RPL30, RPL31, RPL32, RPL34, RPL35, RPL35A, RPL36, RPL36AL, RPL37, RPL37A, RPL38, RPL39, RPL39L, RPL3L, RPL4, RPL41, RPL5, RPL6, RPL7, RPL7L1, RPL8, RPL9, RPLP0, RPLP1, RPLP2, RPP14, RPP25, RPP25L, RPP30, RPP38, RPP40, RPS10, RPS11, RPS12, RPS13, RPS14, RPS15, RPS15A, RPS16, RPS17, RPS19, RPS19BP1, RPS2, RPS20, RPS21, RPS23, RPS24, RPS25, RPS26, RPS27, RPS27A, RPS27L, RPS28, RPS29, RPS3, RPS3A, RPS4X, RPS4Y1, RPS5, RPS6, RPS7, RPS8, RPS9, RPSA, RPUSD1, RPUSD2, RPUSD3, RPUSD4, RRBP1, RRP1, RRP12, RRP15, RRP1B, RRP36, RRP7A, RRP8, RRP9, RRS1, RSL1D1, RSL24D1, RSRC1, RTCA, RTCB, RTF1, RTL3, RUVBL1, RUVBL2, SAFB, SAFB2, SAMD4A, SAMD4B, SAMHD1, SAP18, SARNP, SARS1, SARS2, SART1, SART3, SBDS, SCAF1, SCAF11, SCAF4, SCAF8, SECISBP2, SECISBP2L, SEPSECS, SERBP1, SETD1A, SETD1B, SETD7, SETX, SF1, SF3A1, SF3A2, SF3A3, SF3B1, SF3B2, SF3B3, SF3B4, SF3B5, SF3B6, SFPQ, SFSWAP, SHQ1, SIDT1, SIDT2, SKIC8, SLBP, SLC4A1AP, SLIRP, SLTM, SLU7, SMAD1, SMAD2, SMAD3, SMAD4, SMAD5, SMAD6, SMAD7, SMAD9, SMG1, SMG5, SMG6, SMG7, SMG8, SMG9, SMN1, SMN2, SMNDC1, SND1, SNIP1, SNRNP200, SNRNP25, SNRNP27, SNRNP35, SNRNP40, SNRNP48, SNRNP70, SNRPA, SNRPA1, SNRPB, SNRPB2, SNRPC, SNRPD1, SNRPD2, SNRPD3, SNRPE, SNRPF, SNRPG, SNRPN, SNU13, SNUPN, SNW1, SON, SPATS2, SPATS2L, SPEN, SPOUT1, SRA1, SRBD1, SREK1, SRFBP1, SRP14, SRP19, SRP54, SRP68, SRP72, SRP9, SRPK2, SRPRA, SRRM1, SRRM2, SRRM4, SRRT, SRSF1, SRSF11, SRSF12, SRSF2, SRSF3, SRSF4, SRSF5, SRSF6, SRSF7, SRSF9, SSB, SSU72, STAU1, STAU2, STN1, STRAP, STRBP, SUB1, SUGP1, SUGP2, SUPT4H1, SUPT5H, SUPT6H, SUPV3L1, SUZ12, SWT1, SYF2, SYMPK, SYNCRIP, TARBP1, TARBP2, TARDBP, TARS1, TARS2, TARS3, TBL3, TCERG1, TCOF1, TDRD1, TDRD10, TDRD12, TDRD15, TDRD3, TDRD5, TDRD6, TDRD7, TDRD9, TDRKH, TEFM, TENT2, TENT4A, TENT4B, TENT5A, TEP1, TERT, TFAM, TFB1M, TFB2M, TFIP11, TGS1, THG1L, THOC1, THOC2, THOC3, THOC5, THOC6, THOC7, THRAP3, THUMPD1, THUMPD2, THUMPD3, TIA1, TIAL1, TIPARP, TLR3, TLR7, TLR8, TNPO1, TNPO2, TNPO3, TNRC6A, TNRC6B, TNRC6C, TOE1, TOP1, TOP3B, TPR, TRA2A, TRA2B, TRDMT1, TRIM21, TRIM25, TRIM56, TRIM71, TRIT1, TRMT1, TRMT10A, TRMT10B, TRMT10C, TRMT11, TRMT112, TRMT13, TRMT1L, TRMT2A, TRMT2B, TRMT44, TRMT5, TRMT6, TRMT61A, TRMT61B, TRMU, TRNAU1AP, TRNT1, TRPT1, TRUB1, TRUB2, TSEN15, TSEN2, TSEN34, TSEN54, TSFM, TSLIG3A, TSLIG3B, TSLIG3C, TSN, TSNAX, TSR1, TSR2, TSR3, TST, TTF2, TUFM, TUT1, TUT4, TUT7, TXNL4A, TXNL4B, TYW1, TYW2, TYW3, TYW5, U2AF1, U2AF1L4, U2AF2, U2SURP, UBA1, UBA52, UBAP2, UBAP2L, UBTF, UHMK1, UNK, UNKL, UPF1, UPF2, UPF3A, UPF3B, URB1, URB2, URM1, USB1, USP10, USP39, UTP11, UTP14A, UTP14C, UTP15, UTP18, UTP20, UTP23, UTP3, UTP6, VARS2, WARS1, WARS2, WBP4, WDR12, WDR3, WDR36, WDR4, WDR43, WDR46, WDR5, WDR83, WRAP53, XAB2, XPO1, XPO4, XPO5, XPO6, XPO7, XPOT, XRCC6, XRN1, XRN2, YARS1, YARS2, YBX1, YBX2, YBX3, YRDC, YTHDC2, YTHDF1, YTHDF2, YTHDF3, ZC3H10, ZC3H11A, ZC3H12A, ZC3H12B, ZC3H12C, ZC3H12D, ZC3H13, ZC3H14, ZC3H15, ZC3H18, ZC3H3, ZC3H4, ZC3H6, ZC3H7A, ZC3H7B, ZC3H8, ZC3HAV1, ZC3HAV1L, ZC3HC1, ZCCHC13, ZCCHC14, ZCCHC17, ZCCHC2, ZCCHC24, ZCCHC7, ZCCHC8, ZCCHC9, ZCRB1, ZFC3H1, ZFP36, ZFP36L1, ZFP36L2, ZFR, ZFR2, ZGPAT, ZMAT2, ZMAT3, ZMAT5, ZNF106, ZNF239, ZNF326, ZNF346, ZNF385A, ZNF473, ZNF579, ZNF598, ZNF622, ZNF638, ZNF768, ZNFX1, ZNHIT6, ZRANB2, ZRSR2
Column: 12935_2021_2031_MOESM1_ESM.xls-RBP_table-gene_id
Caption: Based on the data reported by Gerstberger et al. in 20**1**  Additional file 1. The summary of RBPs and their details

Genes (786): AAR2, ABCE1, ABT1, ACIN1, ADAT2, ADAT3, AIMP1, AIMP2, AKAP1, AKAP17A, ALKBH1, ALKBH5, ALYREF, API5, APOBEC4, APTX, AQR, ARL6IP4, ASCC1, BARD1, BCDIN3D, BICC1, BMS1, BOP1, BRCA1, BRIX1, BUD13, BYSL, C11orf68, C1D, C1QBP, CACTIN, CASC3, CCDC59, CCDC86, CD2BP2, CDC5L, CEBPZ, CHERP, CHTOP, CLASRP, CLP1, CMSS1, CMTR1, CMTR2, CNOT1, CNOT10, CNOT11, CNOT2, CNOT3, CNOT4, CNOT9, CNP, CPSF1, CPSF2, CRNKL1, CSDE1, CSTF3, CTU1, CTU2, CWC15, CWC22, CWC25, DALRD3, DAP3, DARS1, DARS2, DBR1, DCAF13, DCP2, DCPS, DDX10, DDX18, DDX24, DDX27, DDX31, DDX41, DDX49, DDX51, DDX52, DDX54, DDX55, DDX56, DDX6, DEK, DENR, DGCR8, DHX34, DHX37, DICER1, DKC1, DNAAF2, DNAAF6, DNAJC21, DNMT1, DNTTIP2, DRG1, DRG2, DROSHA, DUS1L, DUS2, DUS3L, DUS4L, DXO, DZIP3, EARS2, EBNA1BP2, EDC3, EDC4, EED, EEF1AKMT2, EEF1E1, EEF1G, EEF2K, EIF1AD, EIF2A, EIF2B1, EIF2B2, EIF2B3, EIF2B4, EIF2B5, EIF2D, EIF2S1, EIF2S2, EIF3A, EIF3B, EIF3D, EIF3E, EIF3G, EIF3H, EIF3J, EIF3K, EIF3L, EIF3M, EIF4ENIF1, EIF5, EIF5B, EIF6, ELAC1, ELAC2, EMG1, ENDOU, ENDOV, EPRS1, ERAL1, ESF1, ESS2, ETF1, EXO1, EXOSC1, EXOSC10, EXOSC2, EXOSC3, EXOSC5, FARSA, FARSB, FASTKD1, FASTKD2, FASTKD5, FAU, FCF1, FIP1L1, FTO, FTSJ1, FTSJ3, FYTTD1, GAR1, GATB, GATC, GEMIN2, GEMIN4, GEMIN5, GEMIN6, GEMIN7, GEMIN8, GFM1, GFM2, GLE1, GNL2, GPATCH1, GPATCH4, GPKOW, GRWD1, GTF2F1, GTF3A, GTPBP3, GTPBP4, GUF1, HDLBP, HEATR1, HELZ, HENMT1, HINT3, HTATSF1, IARS1, IARS2, IGHMBP2, IMP3, IMP4, INTS1, INTS10, INTS12, INTS2, INTS3, INTS4, INTS5, INTS7, INTS8, INTS9, IPO11, IPO4, IPO9, ISY1, KARS1, KGD4, KIN, KPNB1, KRR1, L1TD1, LARP6, LARS1, LARS2, LAS1L, LENG9, LRPPRC, LRRC47, LSM1, LSM10, LSM11, LSM12, LSM2, LSM3, LSM4, LSM5, LSM7, LUZP4, MAEL, MAK16, MARF1, MARS2, MATR3, MCTS1, MECP2, MEPCE, METTL1, METTL14, METTL3, METTL5, MPHOSPH10, MPHOSPH6, MRM1, MRM2, MRM3, MRPL1, MRPL10, MRPL11, MRPL12, MRPL13, MRPL14, MRPL15, MRPL16, MRPL17, MRPL18, MRPL19, MRPL2, MRPL20, MRPL21, MRPL22, MRPL23, MRPL24, MRPL27, MRPL28, MRPL3, MRPL32, MRPL33, MRPL34, MRPL35, MRPL36, MRPL37, MRPL39, MRPL4, MRPL40, MRPL41, MRPL42, MRPL43, MRPL44, MRPL45, MRPL46, MRPL47, MRPL48, MRPL49, MRPL50, MRPL51, MRPL52, MRPL53, MRPL54, MRPL55, MRPL57, MRPL58, MRPL9, MRPS10, MRPS11, MRPS12, MRPS14, MRPS15, MRPS16, MRPS17, MRPS18A, MRPS18B, MRPS18C, MRPS2, MRPS21, MRPS22, MRPS23, MRPS24, MRPS25, MRPS26, MRPS27, MRPS28, MRPS30, MRPS31, MRPS33, MRPS34, MRPS35, MRPS5, MRPS6, MRPS7, MRPS9, MRRF, MRTO4, MSL3, MTERF4, MTFMT, MTG1, MTHFSD, MTIF2, MTIF3, MTO1, MTREX, MTRFR, MVP, NAA38, NAF1, NARS1, NARS2, NAT10, NCBP1, NCBP3, NELFE, NGDN, NHP2, NIFK, NIP7, NKRF, NMD3, NOA1, NOB1, NOC2L, NOC3L, NOC4L, NOL10, NOL11, NOL12, NOL3, NOL6, NOL7, NOL8, NOL9, NOLC1, NOM1, NOP10, NOP14, NOP16, NOP53, NOP56, NOP58, NOP9, NSA2, NSRP1, NSUN2, NUCLEOLIN, NUDT21, NUFIP1, NUFIP2, NUP153, NUP42, NUTF2, PAIP1, PAN2, PAN3, PARK7, PARS2, PCF11, PDCD11, PDCD4, PDCD7, PELO, PES1, PHAX, PHF5A, PHRF1, PIH1D1, PIH1D2, PIN4, PINX1, PLD6, PLRG1, PNN, PNO1, PNPT1, POLDIP3, POLR1E, POLR1G, POLR2D, POLR2E, POLR2F, POLR2G, POLR2H, POLR2I, POLR2K, POLR2L, POLRMT, POP1, POP4, POP5, POP7, PPAN, PPP1R8, PQBP1, PRIM1, PRKDC, PRORP, PRPF18, PRPF3, PRPF31, PRPF38A, PRPF38B, PRPF39, PRPF6, PRPF8, PSMA6, PSTK, PTCD1, PTCD2, PTCD3, PTRH1, PTRH2, PTRHD1, PUF60, PUM3, PUS1, PUS10, PUS3, PUSL1, PWP2, PYM1, QRSL1, RAMAC, RAN, RBBP6, RBM17, RBM18, RBM19, RBM20, RBM22, RBM25, RBM28, RBM33, RBM34, RBM41, RBM42, RBM43, RBM44, RBM45, RBM48, RBM8A, RBMX2, RDM1, REPIN1, REXO1, REXO2, RIDA, RIOK2, RNASE10, RNASE13, RNASE9, RNASEH1, RNASEH2A, RNASEH2B, RNASEH2C, RNASEK, RNASEL, RNASET2, RNH1, RNMT, RNPC3, RNPS1, RO60, RP9, RPF1, RPF2, RPL10A, RPL11, RPL12, RPL13, RPL13A, RPL14, RPL15, RPL17, RPL18, RPL18A, RPL19, RPL21, RPL23, RPL23A, RPL24, RPL27, RPL27A, RPL28, RPL29, RPL30, RPL31, RPL32, RPL34, RPL35, RPL35A, RPL36, RPL37, RPL37A, RPL38, RPL4, RPL41, RPL5, RPL6, RPL7A, RPL8, RPL9, RPLP0, RPLP1, RPLP2, RPP14, RPP21, RPP30, RPP38, RPP40, RPS10, RPS11, RPS12, RPS13, RPS14, RPS15, RPS15A, RPS16, RPS18, RPS19, RPS19BP1, RPS2, RPS20, RPS21, RPS23, RPS24, RPS25, RPS26, RPS27A, RPS28, RPS29, RPS3, RPS3A, RPS5, RPS6, RPS7, RPS8, RPS9, RPUSD1, RPUSD2, RRP12, RRP15, RRP36, RRP7A, RRP8, RRP9, RRS1, RSL1D1, RSL24D1, RSRC1, RTCB, RTF1, RUVBL1, RUVBL2, SAMHD1, SAP18, SARNP, SART1, SART3, SBDS, SCAF1, SCAF11, SEPSECS, SETD7, SETX, SF3A1, SF3A2, SF3A3, SF3B1, SF3B2, SF3B4, SF3B5, SF3B6, SFSWAP, SHQ1, SKIC2, SLBP, SLC4A1AP, SLIRP, SLU7, SMG1, SMG5, SMG6, SMG7, SMG8, SMG9, SMNDC1, SND1, SNIP1, SNRNP25, SNRNP27, SNRNP48, SNRPA1, SNRPC, SNRPD1, SNRPD2, SNRPD3, SNRPE, SNRPG, SNU13, SNUPN, SNW1, SON, SPOUT1, SRA1, SRBD1, SRFBP1, SRP14, SRP19, SRP54, SRP68, SRP72, SRP9, SRPRA, SRRM1, SRRM4, SRRT, SSU72, STN1, SUB1, SUPT4H1, SUPT5H, SUPT6H, SUPV3L1, SURF6, SUZ12, SWT1, SYF2, SYMPK, TARBP1, TBL3, TCOF1, TDRD10, TDRD12, TDRD3, TDRD5, TDRD7, TDRKH, TEFM, TEP1, TERT, TFAM, TFB2M, TFIP11, TGS1, THG1L, THOC1, THOC2, THOC3, THOC5, THOC6, THOC7, THUMPD1, TOE1, TPR, TRDMT1, TRIT1, TRMT1, TRMT11, TRMT112, TRMT13, TRMT1L, TRMT44, TRMT5, TRMT6, TRMT61A, TRMT61B, TRMU, TRNT1, TRPT1, TSEN15, TSEN2, TSEN34, TSEN54, TSFM, TSN, TSNAX, TSR1, TSR2, TSR3, TTF2, TYW2, TYW3, U2SURP, UBTF, UPF2, URB1, URB2, URM1, USB1, USP10, USP39, UTP11, UTP15, UTP18, UTP20, UTP23, UTP3, UTP6, VARS2, WARS1, WARS2, WBP4, WDR3, WDR36, WDR4, WDR43, WDR46, WRAP53, XAB2, XPO1, XPO4, XPO5, XPO6, XPOT, XRCC6, XRN1, XRN2, YARS1, YARS2, YRDC, YTHDC1, ZC3H10, ZC3H11A, ZC3H13, ZC3H14, ZC3H15, ZC3H18, ZC3H3, ZC3HAV1L, ZC3HC1, ZCCHC17, ZCCHC24, ZCCHC3, ZCCHC7, ZCCHC8, ZCCHC9, ZCRB1, ZFC3H1, ZGPAT, ZMAT2, ZMAT3, ZMAT5, ZNF579, ZNF598, ZNF622, ZNF638, ZNF768, ZNFX1, ZNHIT6, ZRANB2
Column: 12935_2021_2031_MOESM1_ESM.xls-RBP_table-members_of_paralogous_family; 12935_2021_2031_MOESM1_ESM.xls-RBP_families-paralogous_family
Caption: Based on the data reported by Gerstberger et al. in 20**1**  Additional file 1. The summary of RBPs and their details

Paper: PMC8244213 (part 1 of 3)
